Source: Rummagene, which extracts columns of genes from supplementary tables. Genes are given as human symbols even where the study used another organism, and not in the table's order.

Genes (19): SETD5 ARID1B SMC1A SMC3 PHIP KMT2A NIPBL ZMYND11 SMARCB1 EP300 MAU2 TAF6 AFF4 RAD21 NAA10 MED13L BRD4 HDAC8 ANKRD11
Column: fmolb-08-709232.nxml--Gene
Caption: some cases coding for proteins not directly associated with cohesin (See Figure 1B and **Table 1**)  Genes associated with CdLSNIPBLSMC1ASMC3HDAC8RAD21ANKRD11BRD4AFF4ARID1BEP300KMT2ANAA10SETD5SMARCB1TAF6ZMYND11PHIPMED13LMAU2

Paper: PMC8353280
